Source: Rummagene, which extracts columns of genes from supplementary tables. Genes are given as human symbols even where the study used another organism, and not in the table's order.

Genes (136): APOBEC3G, ARHGEF39, ARRDC4, AUNIP, B3GNT5, BORA, BRCA1, CCNA2, CCNF, CD22, CD28, CD3G, CD84, CD86, CDC25A, CDC42SE2, CDC6, CDCA5, CDCA8, CENPA, CENPF, CENPK, CHEK1, DARS2, DDX11, DENR, DERL3, E2F7, EIF4A3, EME1, ESPL1, EVL, FAAP24, FANCD2, FBXO45, FCRL2, FCRL5, FMNL3, FOXP3, GAB3, GIMAP6, GINS3, GINS4, GNG7, H2AX, HDGF, HJURP, HMGA1, IGF2BP3, IKZF1, IKZF3, IL16, IL7R, INCENP, IRF4, ITGAM, KCNAB2, KIF18B, KPNB1, LAIR1, LCK, LDLRAD4, LMNB1, LMNB2, LSP1, MCM10, MCM8, MIS18A, MSR1, MYBL2, NCAPG, NDC1, NFAM1, NFATC2, NOL10, NOP2, NPL, NUSAP1, PAICS, PAX5, PGAM5, PIK3AP1, PIK3IP1, PLEKHO2, PLXNC1, POLQ, POU2AF1, POU2F2, PRKCB, PRR11, PSMD11, PSRC1, PTPRO, RACGAP1, RAD51, RUNX3, SAPCD2, SH2B3, SH3BGRL, SIGLEC1, SKA1, SKA3, SKP2, SLAMF7, SLC2A1, SLC7A1, SLC9A9, SLCO2B1, SMAP2, SMPD4, SNX20, SPC24, SPN, SRPK1, STAT5A, STIL, STIP1, SUV39H1, TCF19, TENT5C, TESPA1, TFEC, TIMCC, TIMELESS, TK1, TLR7, TMPO, TNFSF12, TNFSF13B, TUBB, TXNRD1, WDR76, WIPF1, XPO5, XRCC2, YWHAG
Column: Table_4.XLSX-Survival_analysis_in_TCGA-Unnamed_10; Table_4.XLSX-Survival_analysis_in_GEO-Unnamed_5
Caption: well as ceRNA regulatory relationships in Turquoise and Blue modules could be find in **Supplementary Table 4**  Click here for additional data file

Genes (39): APOBEC3G, CD22, CD28, CD3G, CD84, CDC42SE2, EVL, FCRL2, FMNL3, FOXP3, GAB3, GIMAP6, GNG7, IKZF1, IKZF3, IL16, IL7R, LCK, LDLRAD4, MARCHF1, NFATC2, PAX5, PIK3AP1, PIK3IP1, PLXNC1, POU2F2, PRKCB, RUNX3, SH2B3, SH3BGRL, SLC9A9, SMAP2, SNX20, STAT5A, TESPA1, TFEC, TLR7, TNFSF13B, WIPF1
Column: Table_4.XLSX-ceRNA_for_Turquoise_module-Unnamed_6
Caption: well as ceRNA regulatory relationships in Turquoise and Blue modules could be find in **Supplementary Table 4**  Click here for additional data file

Genes (77): ARHGEF39, AUNIP, B3GNT5, BORA, BRCA1, CCNA2, CCNF, CDC25A, CDC6, CDCA5, CDCA8, CENPA, CENPF, CENPK, CHEK1, DARS2, DDX11, DENR, E2F7, EIF4A3, EME1, ESPL1, FAAP24, FANCD2, FBXO45, GINS3, GINS4, H2AX, HDGF, HJURP, HMGA1, IGF2BP3, INCENP, KIF18B, KPNB1, LMNB1, LMNB2, MCM10, MCM8, MIS18A, MYBL2, NCAPG, NDC1, NOL10, NOP2, NUSAP1, PAICS, PGAM5, POLQ, PRR11, PSMD11, PSRC1, RACGAP1, RAD51, SAPCD2, SKA1, SKA3, SKP2, SLC2A1, SLC7A1, SMPD4, SPC24, SRPK1, STIL, STIP1, SUV39H1, TCF19, TIMCC, TIMELESS, TK1, TMPO, TUBB, TXNRD1, WDR76, XPO5, XRCC2, YWHAG
Column: Table_4.XLSX-ceRNA_for_Blue_module-Unnamed_6
Caption: well as ceRNA regulatory relationships in Turquoise and Blue modules could be find in **Supplementary Table 4**  Click here for additional data file

Genes (64): ACADL, ACVRL1, ADRB2, AGER, ARHGEF15, BTNL9, CALCRL, CAVIN2, CD93, CDO1, CLEC14A, CNRIP1, COL6A6, COX4I2, CSRNP1, CYYR1, DEPP1, DKK2, DUSP1, EDNRB, EFCC1, EMCN, ERG, FAM107A, FAM162B, FGD5, FHL5, FOXF1, FXYD6, GIMAP8, GJA5, GPIHBP1, HDC, HIGD1B, HSPB6, IL3RA, JAM2, KLF2, LDB2, LHFPL6, LIMS2, LMO2, LRRC32, LTBP4, MMP19, NPR1, PECAM1, PTH1R, PTPRB, RAMP2, RAMP3, RGCC, RHOJ, S1PR1, SFTPC, SH2D3C, TAMALIN, TBX2, TEK, TMEM100, TNNC1, VEGFD, VIPR1, VWF
Column: Table_2.XLSX-black-Gene_Symbol
Caption: generated in the lncRNAs/mRNAs co-expression network, clustering in size from 36 to 341 genes (**Supplementary Table 2**)  Click here for additional data file

Genes (253): ACLY, ALYREF, ANLN, ARHGAP11A, ARHGEF39, ASF1B, ASPM, ATAD2, AUNIP, AURKA, AURKB, B3GNT5, BLM, BORA, BRCA1, BRI3BP, BRIP1, BUB1, BUB1B, BYSL, C5orf34, CAD, CCDC34, CCDC86, CCNA2, CCNF, CCT5, CD81, CDC20, CDC25A, CDC25C, CDC45, CDC6, CDC7, CDCA2, CDCA3, CDCA5, CDCA8, CDK2, CDT1, CENPA, CENPE, CENPF, CENPH, CENPI, CENPK, CENPM, CENPO, CEP55, CHAF1A, CHAF1B, CHEK1, CIP2A, CKAP2, CKAP2L, CLSPN, CRY2, CSE1L, DARS2, DDIAS, DDX11, DENR, DEPDC1, DEPDC1B, DHX37, DIAPH3, DLGAP5, DNA2, DNAJB11, DNMT3B, DONSON, DTL, E2F1, E2F7, E2F8, ECT2, EIF4A3, EIF4G1, EME1, ERCC6L, ESPL1, EXO1, EZH2, FAAP24, FAM111B, FANCD2, FANCG, FANCI, FBXO45, FCGRT, FEN1, FIRRM, FOXM1, GCN1, GINS3, GINS4, GMPS, GTSE1, H2AX, HASPIN, HDGF, HELLS, HJURP, HMGA1, HMGB2, HROB, HSPD1, IGF2BP3, INCENP, INTS13, IQGAP3, KIF11, KIF14, KIF15, KIF18A, KIF18B, KIF20A, KIF20B, KIF23, KIF2C, KIF4A, KIFC1, KNL1, KNSTRN, KNTC1, KPNA2, KPNB1, LMNB1, LMNB2, LYAR, MAPK6, MASTL, MCM10, MCM2, MCM3, MCM4, MCM6, MCM7, MCM8, MELK, MIS18A, MKI67, MND1, MSH2, MTFR2, MYBL2, MYO19, NCAPD2, NCAPD3, NCAPG, NCAPG2, NCAPH, NDC1, NDC80, NEIL3, NEK2, NOL10, NOP2, NSD2, NUDT1, NUSAP1, OIP5, ORC1, PA2G4, PAICS, PBK, PGAM5, PKMYT1, PLK1, PLK4, PNPT1, POLQ, PPAT, PPM1G, PRC1, PRKDC, PRR11, PSMC3IP, PSMD11, PSMD2, PSRC1, RACGAP1, RAD51, RAD54L, RANBP1, RECQL4, RFC3, RFC5, RMI2, RNFT2, RRM2, SACK1D, SAPCD2, SELENOI, SGO1, SGO2, SHCBP1, SKA1, SKA3, SKP2, SLC2A1, SLC7A1, SLC7A5, SMPD4, SNRPA1, SPAG5, SPC24, SPINDOC, SRPK1, SRSF9, ST6GALNAC6, STIL, STING1, STIP1, STRAP, SUV39H1, TACC3, TCF19, TEAD4, TEDC2, THOP1, TICRR, TIMCC, TIMELESS, TK1, TMPO, TONSL, TOP2A, TOPBP1, TPX2, TRAIP, TRIP13, TROAP, TTK, TUBB, TUBG1, TXNRD1, TYMS, UBE2C, UBE2S, UCK2, UHRF1, UNG, WDHD1, WDR62, WDR76, XPO5, XPOT, XRCC2, YARS2, YWHAG, ZWILCH, ZWINT
Column: Table_2.XLSX-blue-Gene_Symbol
Caption: generated in the lncRNAs/mRNAs co-expression network, clustering in size from 36 to 341 genes (**Supplementary Table 2**)  Click here for additional data file

Genes (92): ACTL6A, BIRC5, BOLA3, CCDC167, CCNB1, CCNB2, CDCA4, CDK1, CDKN3, CENPL, CENPN, CENPU, CENPW, CHEK2, CKS1B, CKS2, CYC1, CYCS, DBF4, DDX39A, DERA, DSCC1, DSN1, DTYMK, ECE2, EIF4EBP1, EIF5A, GAPDH, GGH, GINS1, GINS2, GMNN, H2AZ1, HMMR, HSPE1, LRRC42, MAD2L1, MEST, MIX23, MRPL13, MRPL15, MRPL3, MRPL47, MRPL51, MRPS12, MRPS35, MTHFD2, MYL6B, NELFE, NME1, NUF2, NUP37, ORC6, PARPBP, PCLAF, PCNA, PDCD5, PFDN4, PFDN6, PFN2, PIMREG, POC1A, POLE2, POLR2H, POP7, PPIL1, PRTFDC1, PSAT1, PSMD14, PTTG1, RAD51AP1, RAN, RFC2, RFC4, RNASEH2A, RPL39L, RPP40, RUVBL1, SF3B6, SNRPB, SNRPC, SNRPD1, SNRPE, SNRPF, SNRPG, SPC25, STMN1, STOML2, TPI1, TUBA1C, UBE2T, UQCC2
Column: Table_2.XLSX-green-Gene_Symbol
Caption: generated in the lncRNAs/mRNAs co-expression network, clustering in size from 36 to 341 genes (**Supplementary Table 2**)  Click here for additional data file

Genes (801): A4GALT, AADAC, ABAT, ABCA3, ABCC2, ABCC6, ACADSB, ACAT2, ACOXL, ACSL5, ACSM3, ACSS1, ADAMTS1, ADAMTSL4, ADCY9, ADGRD1, ADGRF4, ADGRF5, ADM, ADRA2A, ADRB1, AHNAK2, AK1, AK4, AKAP13, AKR1B10, AKR7A3, ALDH2, ALDH3B2, ALDOA, ALG3, ALOX15B, ALPL, AMIGO1, ANGPTL4, ANKRD22, ANKRD29, ANOS1, ANXA6, AP1S2, APBB1, APLNR, APOBEC3C, APOD, AQP1, AQP3, AQP4, ARHGAP20, ARHGAP24, ARHGAP44, ARHGDIB, ARHGEF4, ARMCX1, ARPC1A, ARRDC3, ARTN, ASAH1, ATAD3A, ATP2A2, ATP6V0A4, ATP8A1, AUTS2, AXIN2, B3GNT3, B3GNT8, B4GALT1, BAAT, BAIAP2L1, BASP1, BCL2, BCL2L12, BDH2, BEX2, BEX4, BHLHE41, BIK, BMAL2, BMP2, BMP3, BMX, BOP1, BRIX1, BTG2, BZW2, C10orf143, C14orf132, C16orf89, C1QTNF6, C1orf116, C1orf21, C4BPA, C7, CA3, CABLES1, CABYR, CACHD1, CACNA2D2, CADM1, CADPS2, CAMK1D, CAMK2D, CARD14, CAT, CBFA2T3, CBLC, CBR3, CBX2, CCDC137, CCDC69, CCL17, CCL22, CCND2, CCNE1, CCNP, CCT3, CCT6A, CD109, CD1A, CD1B, CD1E, CD207, CD36, CD44, CD59, CD82, CD96, CDH11, CDH24, CDH3, CDIP1, CDK14, CDKL2, CDR2L, CEACAM21, CEACAM4, CEBPA, CELF2, CERKL, CES3, CFAP95, CFD, CFI, CFTR, CGNL1, CH25H, CHAC1, CHI3L2, CHML, CHTF18, CIRBP, CISH, CITED2, CKAP4, CLDN18, CLDN2, CLEC2B, CLEC3B, CLIC2, CLIC5, CLIC6, CLU, CMAS, CNR1, COA6, COL4A3, COL4A4, COL7A1, COL8A2, COMTD1, COXFA4L3, CPA3, CPB2, CPQ, CPVL, CPXM2, CRTAC1, CRYBG2, CRYM, CSF1, CSF2, CST2, CST5, CST7, CSTA, CTDSPL, CTSD, CTSE, CTSF, CTSG, CTSH, CTSO, CTSV, CX3CL1, CX3CR1, CXCL14, CYB5A, CYFIP2, CYP27A1, CYP2B6, CYP4B1, CYP4V2, CYP4X1, CYP7B1, CYS1, CYSLTR1, DAAM2, DAPK1, DAPK2, DBN1, DCUN1D5, DDIT3, DDO, DHCR7, DHRS3, DIO1, DIRAS3, DKK3, DLC1, DMBT1, DNAAF5, DNASE1L3, DNTTIP1, DPT, DPYD, DPYSL2, DRAM1, DSC2, DSG2, DSP, DUOX1, DUOXA1, DUSP14, DYNC2I2, EFNA3, EGLN3, EGR2, EGR3, EHMT2, EIF3B, EIF4E3, ELMO1, ELOVL6, EMB, EMP2, ENC1, ENG, ENPP2, ENPP5, ENTPD3, ENTREP1, EPHA3, EPHA4, EPHB6, EPHX2, EPN3, ERO1A, ERRFI1, ERVMER34-1, ESAM, ESYT3, ETV1, EVA1A, EVA1C, F2R, F8, FABP3, FABP4, FADS1, FADS2, FAM117A, FAM184A, FASTKD4, FBLN5, FBP1, FCGBP, FCHO2, FGA, FGFBP1, FGFR2, FGL2, FIBIN, FILIP1, FILIP1L, FKBP4, FLAD1, FMO3, FMO4, FMO5, FMOD, FOLR1, FOSB, FOSL1, FOXF2, FOXO1, FRY, FRZB, FUCA1, FZD10, G6PD, GALNT10, GALNT17, GALNT18, GALNT6, GAS6, GASK1B, GATA6, GATM, GCLC, GGA2, GGT5, GGTLC1, GJB1, GJB2, GJB3, GLB1L3, GMPR, GNPNAT1, GOLM1, GPC3, GPD1, GPD1L, GPI, GPR160, GPR171, GPRIN1, GRIN2D, GRK3, GSDMC, GSR, GTF2IRD1, GTPBP4, GZMM, H1-0, H2BC11, H2BC17, HABP2, HAS3, HBA2, HBB, HES4, HGF, HHIP, HHIPL2, HILPDA, HIP1, HK2, HLA-B, HLA-C, HLA-DMA, HLA-DQA2, HLA-DQB1, HLA-DQB2, HLA-DRB5, HLF, HMGB3, HNMT, HOPX, HOXD1, HPDL, HSD17B11, HSD17B4, HSD17B6, HSPA1A, HSPA1B, HSPB8, HTR1D, ID2, ID4, IDH2, IER3, IER5, IER5L, IFRD1, IGF2BP2, IGSF9, IL13RA2, IL1R2, IL20RB, IL24, IL33, IL34, IL6R, INAFM2, INHA, INTS1, IQANK1, IQGAP2, IRAG2, IRAK3, IRX1, IRX2, ISG15, ITGB6, ITIH5, ITPKA, JAM3, JPT1, JUP, KCNA3, KCND3, KCNJ15, KCNJ5, KCNK17, KIF3C, KISS1R, KLF13, KLF15, KLF9, KLHDC7A, KRT16, KRT18, KRT6A, KRT8, KRT80, LAMC2, LAMP3, LAMP5, LDAF1, LDHB, LGALS9, LIF, LIFR, LITAF, LIX1L, LOXL2, LPCAT2, LPL, LRFN4, LRIG1, LRRC17, LRRC31, LRRC36, LRRC59, LRRK2, LTBR, LTF, LY6K, LYPD3, MACROD2, MAGEH1, MAL, MAN1A1, MAN1C1, MAOB, MATN3, MCEMP1, MDFI, MEGF6, MELTF, MEOX2, MEX3A, MFSD2A, MGLL, MIF, MISP, MITF, MLF2, MMP14, MMP17, MMP24, MOXD1, MPZL2, MR1, MRGBP, MRPL12, MS4A15, MT-ND5, MT-ND6, MTARC2, MTFR1, MTSS1, MTURN, MUC16, MYEOV, MYOZ1, MZT2A, MZT2B, NAMPT, NAPSA, NATD1, NCALD, NCMAP, NDN, NDNF, NDRG1, NDRG2, NDUFS6, NECTIN3, NEDD9, NIPAL3, NKD2, NMB, NMU, NOTCH3, NPC2, NPNT, NPR3, NPTXR, NPW, NR0B2, NR2F1, NR2F6, NR3C2, NR4A3, NRARP, NSUN2, NUP155, NUPR1, OAS3, OLFM1, OLR1, OMD, OPLAH, OPN3, OTULINL, OTX1, OVOL1, P3H4, PACSIN3, PAFAH1B3, PAK1IP1, PALMD, PAM, PAMR1, PAQR8, PARM1, PAX9, PBXIP1, PDE4B, PDIA3, PDIA4, PDK4, PDLIM3, PDZD2, PDZRN3, PEBP4, PER3, PERP, PFDN2, PFKP, PGCKA1, PGD, PGM5, PHACTR1, PHLDA2, PHYHD1, PI3, PID1, PIGR, PIP5K1B, PITX1, PKM, PKP2, PKP3, PLA1A, PLA2G1B, PLA2G4F, PLAAT4, PLAC8, PLEK2, PLEKHA4, PLEKHB1, PLEKHG2, PLEKHG6, PLLP, PLOD2, PLXNA2, PMP22, POLD2, PPFIBP2, PPIF, PPP1R12B, PPP1R14B, PPP1R3C, PRDM16, PRKAR2B, PRNP, PROS1, PRR15L, PRSS12, PRSS3, PSMB5, PSMG3, PTGFR, PTGR1, PTP4A1, PTPN13, PTPRH, PUS1, PVR, PXMP4, PYCR1, PYGL, RAB10, RAB5IF, RAC3, RANGAP1, RAP1GAP, RASGRF1, RASGRP1, RASL11A, RBPMS2, RCAN2, RCOR2, RENBP, REPS2, RETN, RFTN1, RGL1, RGS16, RGS20, RHEX, RHOV, RHPN2, RNASE1, RNF130, RNF145, ROS1, RPS6KA2, RRAD, RRM2B, RRS1, RTKN, RTL5, S100A16, S100A2, S100P, SAC3D1, SACK1A, SACK1H, SATB1, SCARA3, SCARF1, SCD, SCGB3A1, SCGB3A2, SCNN1B, SCRIB, SCTR, SDC2, SDC3, SEC14L6, SEC61G, SELENBP1, SELENOP, SELENOW, SEMA4A, SEMA4B, SERPINA1, SERPINB5, SESN3, SFN, SFTPA1, SFTPA2, SFTPB, SFTPD, SGK1, SHC3, SHE, SHH, SHISA3, SHMT2, SLC15A1, SLC15A2, SLC16A14, SLC16A3, SLC1A1, SLC1A5, SLC22A3, SLC25A10, SLC26A9, SLC34A2, SLC39A14, SLC39A8, SLC3A2, SLC40A1, SLC47A1, SLC4A4, SLC52A2, SLC6A8, SLC7A11, SLC7A8, SLCO2A1, SLCO3A1, SLCO4C1, SLPI, SMARCA2, SMARCD3, SMOX, SNED1, SNRPN, SNX2, SNX25, SNX29, SNX30, SOCS1, SORBS2, SOX15, SP6, SPHK1, SPINK5, SPOCK2, SPRY1, SPTLC3, SQLE, SRGN, SRXN1, SSBP2, SSPN, ST3GAL5, ST3GAL6, ST6GAL1, STC1, STC2, STK32A, STRIP2, STS, STXBP1, STYK1, SULT2B1, SUSD2, SUSD6, TAPT1, TARS1, TBXAS1, TCF4, TEF, TFAP2A, TFG, TGFBR2, TGFBR3, THBD, TLCD1, TLR10, TLR2, TLR3, TLR5, TMEM108, TMEM125, TMEM130, TMEM163, TMEM184A, TMEM243, TMEM37, TMEM79, TMEM98, TMPRSS2, TMX4, TNFRSF19, TNFSF13, TNFSF15, TNS4, TOMM40, TOX, TPPP, TPSAB1, TPSB2, TRAF4, TRIB3, TRIM16, TRIM31, TSC22D3, TSKU, TSPAN2, TSPAN4, TTYH2, TUBA1A, TUFT1, TXN, TXNDC11, TXNDC15, UBE2V2, UBL3, UGDH, UST, VAMP2, VARS1, VEGFA, VEPH1, VIM, VNN2, VSIG2, VSTM4, VWA2, VWA5A, WDFY4, WFDC2, WIF1, WLS, WNT11, YBX2, YDJC, YWHAZ, ZBTB12, ZBTB16, ZBTB18, ZBTB7C, ZFP36L2, ZNF385B, ZNF608, ZP3
Column: Table_2.XLSX-grey-Gene_Symbol
Caption: generated in the lncRNAs/mRNAs co-expression network, clustering in size from 36 to 341 genes (**Supplementary Table 2**)  Click here for additional data file

Genes (116): ABI3, ACP5, AGRP, ALOX5, ALOX5AP, APOBR, APOL4, ARRDC4, ATP6V0D2, C19orf38, C1QA, C1QB, C1QC, C1orf162, C3AR1, C5AR1, CCL13, CCL18, CCL23, CCR1, CCRL2, CD14, CD300C, CD300LF, CD33, CD4, CD74, CD86, CHIT1, CLEC12A, CLEC5A, COLEC12, CSF1R, CSF2RA, CTSZ, CYTH4, DAB2, DCSTAMP, DNAJC5B, DOK2, DOK3, DPEP2, F13A1, FCER1G, FCGR2A, FCN1, FERMT3, FGD2, FGR, FOLR2, FPR1, GLIPR2, GPNMB, HAVCR2, HCK, HCST, HK3, HLA-DPA1, HLA-DPB1, HS3ST2, ITGAM, ITGAX, ITGB2, JAML, KCNAB2, LAIR1, LAPTM5, LIPA, LRRC25, LSP1, LYZ, MARCO, MATK, MNDA, MPP1, MRC1, MS4A4A, MS4A7, MSR1, MYO1F, NCF2, NCF4, NFAM1, NLRC4, NPL, NRROS, OSCAR, PARVG, PIK3R5, PIK3R6, PILRA, PLEKHO2, PPM1M, PRAM1, PTPRO, RASGRP4, SELPLG, SIGLEC1, SIGLEC14, SIGLEC7, SIGLEC9, SIRPA, SIRPB2, SLAMF8, SLC15A3, SLC37A2, SLC7A7, SLCO2B1, SPI1, SPN, STAC, THEMIS2, TNFSF12, TRPV2, VSIG4, WAS
Column: Table_2.XLSX-yellow-Gene_Symbol
Caption: generated in the lncRNAs/mRNAs co-expression network, clustering in size from 36 to 341 genes (**Supplementary Table 2**)  Click here for additional data file

Genes (38): A2M, ADAMTS8, ANGPT1, AOC3, ARHGAP31, C1QTNF7, CASS4, CBX7, CD302, CYBRD1, FHL1, FMO2, GDF10, ITGA8, ITGA9, MAMDC2, MFAP4, MGP, MMRN1, MS4A2, NFIX, RAI2, RASL12, ROBO2, SCN4B, SCN7A, SEPTIN4, SESN1, SGCA, SHROOM4, SPARCL1, TBX4, TBX5, TCF21, TMEM204, TNS1, TNS2, TXNIP
Column: Table_2.XLSX-greenyellow-Gene_Symbol
Caption: generated in the lncRNAs/mRNAs co-expression network, clustering in size from 36 to 341 genes (**Supplementary Table 2**)  Click here for additional data file

Genes (36): AIF1, APOC1, B2M, BCL2A1, C1orf54, CARD16, CASP1, CD1C, CD52, CLEC4A, COX7A1, CTSK, EVI2A, FCER1A, FCGR2B, GIMAP2, GMFG, GPR34, HLA-DMB, HLA-DRA, HLA-DRB1, HPGDS, LAT2, LST1, LY86, LY96, MS4A6A, P2RY12, RGS18, RNASE6, S100B, TIPE2, TMEM273, TMSB4X, TREM2, TYROBP
Column: Table_2.XLSX-purple-Gene_Symbol
Caption: generated in the lncRNAs/mRNAs co-expression network, clustering in size from 36 to 341 genes (**Supplementary Table 2**)  Click here for additional data file

Genes (268): ACAP1, ACKR1, ADA2, AKNA, AOAH, APBB1IP, APOBEC3G, APOL3, ARHGAP15, ARHGAP18, ARHGAP25, ARHGAP30, ARHGAP9, ARHGEF6, BANK1, BIN2, BLK, BLNK, BTK, BTN3A1, BTN3A2, BTN3A3, C16orf54, CCL14, CCL19, CCR2, CCR4, CCR5, CCR7, CD180, CD19, CD1D, CD2, CD22, CD247, CD27, CD28, CD37, CD3D, CD3E, CD3G, CD40, CD40LG, CD48, CD5, CD53, CD6, CD69, CD79A, CD79B, CD83, CD84, CD8A, CDC42SE2, CIITA, CLEC10A, CLEC7A, CMKLR1, CORO1A, COTL1, CPED1, CR2, CSF2RB, CTLA4, CTSS, CXCL13, CXCR3, CXCR4, CXCR6, CYBB, CYRIA, CYTIP, DOCK2, DOCK8, DUSP2, EPB41L2, ETS1, EVI2B, EVL, FAM78A, FCER2, FCHSD2, FCMR, FCRL1, FCRL2, FCRL3, FCRLA, FDCSP, FGD3, FLI1, FMNL3, FOXP3, FPR3, FYB1, GAB3, GAPT, GGTA1, GIMAP1, GIMAP4, GIMAP6, GIMAP7, GLIPR1, GNG2, GNG7, GPR174, GPR183, GPR65, GPSM3, GYPC, GZMK, HCLS1, HLA-DOA, HLA-DOB, HLA-DQA1, HLA-E, HLA-F, HSD11B1, HVCN1, ICAM3, ICOS, IFFO1, IGSF6, IKZF1, IKZF3, IL10RA, IL16, IL2RG, IL7R, INPP5D, IRF8, ITGA4, ITGAL, ITGB7, ITK, ITM2A, JAZF1, JCHAIN, KAT2B, KCTD12, KLHL6, KLRB1, LCK, LCP1, LCP2, LDLRAD4, LGALS2, LILRB1, LPXN, LTB, LYL1, MAP4K1, MARCHF1, MCOLN2, MFNG, MPEG1, MS4A1, N4BP2L1, NCKAP1L, NCOR2, NCR3, NELL2, NFATC2, NLRC3, NLRP1, NLRP3, P2RX1, P2RX7, P2RY10, P2RY13, P2RY14, P2RY8, PALD1, PAPLN, PARP15, PAX5, PIK3AP1, PIK3CD, PIK3CG, PIK3IP1, PLA2G2D, PLCB2, PLCG2, PLCL2, PLD4, PLEK, PLXNC1, POU2F2, PPP1R16B, PREX1, PRF1, PRKCB, PSTPIP1, PTGDS, PTGER4, PTK2B, PTPN22, PTPN7, PTPRC, RAC2, RASAL3, RASGRP2, RASSF2, RASSF5, RBP5, RCBTB2, RCSD1, RGS1, RHOH, RIPOR2, RTN1, RUNX3, S1PR4, SAMHD1, SAMSN1, SASH3, SCIMP, SELL, SELP, SEPTIN1, SH2B3, SH2D1A, SH3BGRL, SIT1, SLA, SLAMF1, SLAMF6, SLC1A3, SLC9A9, SMAP2, SNX20, SP140, SPIB, STAP1, STAT5A, STK17B, STX11, SUSD3, SYK, SYT11, TAGAP, TASL, TBC1D10C, TCL1A, TESPA1, TFEC, THEMIS, TIGIT, TLR4, TLR7, TLR8, TM6SF1, TMC8, TNFAIP8, TNFRSF13B, TNFRSF13C, TNFRSF14, TNFRSF1B, TNFSF13B, TNFSF8, TRAF3IP3, TRAT1, TRIM22, UBA7, VAV1, VPREB3, VSIR, WIPF1, ZAP70
Column: Table_2.XLSX-turquoise-Gene_Symbol
Caption: generated in the lncRNAs/mRNAs co-expression network, clustering in size from 36 to 341 genes (**Supplementary Table 2**)  Click here for additional data file

Genes (35): ABCA8, ABI3BP, ADH1B, BCHE, BICC1, C3, CADM3, CD34, CHRDL1, CXCL12, CYP2U1, DDR2, DOCK11, ECM2, EFEMP1, GFRA1, HSPB7, INMT, LSAMP, OGN, OLFML1, PARD3B, PLSCR4, PRG4, PTGIS, PTGS1, RERG, SERPING1, SLIT2, SLIT3, SMOC2, SVEP1, TMT1A, TNXB, ZNF521
Column: Table_2.XLSX-tan-Gene_Symbol
Caption: generated in the lncRNAs/mRNAs co-expression network, clustering in size from 36 to 341 genes (**Supplementary Table 2**)  Click here for additional data file

Genes (43): ACTA2, ACTG2, ADAMTSL2, BGN, CCN2, CNN1, COL14A1, COL8A1, CSDC2, DCN, ELN, ENTPD1, FBLN1, FGF7, GAS7, IGFBP7, IRAG1, ISLR, ISM1, ITGBL1, LBH, LEFTY2, LMCD1, LMOD1, LTBP2, LUM, MSRB3, MYH11, MYLK, PDGFRA, PLN, PLXDC2, PODN, PRELP, SFRP4, SPON1, SSC5D, SYNPO, SYNPO2, TAGLN, TMEM119, ZCCHC24, ZEB1
Column: Table_2.XLSX-magenta-Gene_Symbol
Caption: generated in the lncRNAs/mRNAs co-expression network, clustering in size from 36 to 341 genes (**Supplementary Table 2**)  Click here for additional data file

Genes (47): C6, CABCOCO1, CAPSL, CCDC146, CCDC170, CFAP141, CFAP221, CFAP276, CFAP57, CFAP90, CIBAR2, CIMAP3, CIMIP1, DES, DNALI1, DYNLRB2, ECRG4, FAM216B, FAM81B, GAS2L2, GPR162, IFT140, MAP6, MAPK10, MORN5, MS4A8, NME5, NWD1, OMG, PLAC9, PPIL6, RAB36, RSPH1, RSPH4A, SAXO2, SCGB1A1, SNTN, SORBS1, SPATA18, SPATA6, SPMIP6, TMEM190, TPPP3, TUBA4B, TUBB4B, WDR38, ZMYND10
Column: Table_2.XLSX-pink-Gene_Symbol
Caption: generated in the lncRNAs/mRNAs co-expression network, clustering in size from 36 to 341 genes (**Supplementary Table 2**)  Click here for additional data file

Genes (8): ARG1, CCL17, CD163, CD68, IDO1, IL10, MMP14, TGFB1
Column: Table_1.docx-0-Gene_ID
Caption: TGFB1, ARG1, and IDO1, and the details about these TAM-related genes were showed in **Supplementary Table 1**  Click here for additional data file

Paper: PMC7960670
